Source: Rummagene, which extracts columns of genes from supplementary tables. Genes are given as human symbols even where the study used another organism, and not in the table's order.

Genes (15): CRYAA CRYAB HSP90AA1 HSP90B1 HSPA8 HSPB1 HSPB2 HSPB3 HSPB6 HSPB7 HSPB8 HSPB9 HSPH1 IFT25 ODF1
Column: fnins-12-00821.nxml--Gene_symbol
Caption: confer thermotolerance in all organisms in which they have been studied (Lindquist and Craig, **1**)  Nomenclature, function, and distribution of heat shock proteinsHSPB1HSPB2HSPB3HSPB4HSPB5HSPB6HSPB7HSPB8HSPB9HSPB10HSPB11HSPA1A, BHSPA8HSP90AA1HSP90B1HSPH1

Paper: PMC6244093
